Paper: PMC11975511
Source: Rummagene, which extracts columns of genes from supplementary tables. Genes are given as human symbols even where the study used another organism, and not in the table's order.

Column: JIMD-48-0-s001.docx-2-Protein
Genes (6): HAX1, HTRA2, MAVS, OPA1, PARL, STOML2
